Gene lists read by software from the paper's tables and supplementary files (Rummagene). Names were converted to human gene symbols, whatever the organism studied; row order is not kept.

Genes (1195): A1CF, A2M, ABCB10, ABCB11, ABCB5, ABCC11, ABCG2, ABHD12, ABHD17C, ABL2, ABTB3, ACHE, ACKR4, ACOXL, ACP3, ACSL3, ACSM6, ACTG2, ACTL7B, ACVR2A, ADA, ADAM19, ADAM2, ADAM32, ADAMDEC1, ADAP1, ADAP2, ADAT2, ADGRB3, ADGRE3, ADGRG6, ADIPOR1, ADORA2B, ADPGK, ADPRH, ADRB2, ADTRP, AEBP2, AFDN, AGBL3, AGGF1, AGK, AGO1, AHCTF1, AHNAK, AHR, AICDA, AK4, AK5, AKAP6, AKNA, AKR1C4, AKR1E2, ALG10B, ALOX5, AMPD3, ANAPC10, ANGPT1, ANK3, ANKRD11, ANKRD66, ANO4, ANO5, ANXA1, ANXA5, ANXA6, AOAH, AP1G2, AP4S1, APBA1, APBB1IP, ARB2A, ARHGAP12, ARHGAP15, ARHGAP18, ARHGAP24, ARHGAP25, ARHGAP26, ARHGDIB, ARHGEF28, ARL14EP, ARL4A, ARL4C, ARL5A, ARL8B, ARMC2, ASAP2, ASCL2, ASPRV1, ATF7, ATF7IP2, ATG16L1, ATG16L2, ATG3, ATG4C, ATOX1, ATP10B, ATP1B3, ATP2C1, ATP5PF, ATP6V1C1, ATP6V1C2, ATP6V1G3, ATP7B, ATP9B, AUTS2, B3GALNT1, B3GNT2, B3GNT6, BASP1, BATF3, BCAR3, BCAT1, BCL11A, BCL2, BCL2A1, BCL2L14, BCL6, BET1, BICD1, BIN1, BLTP1, BMAL1, BMP10, BNIP3L, BOC, BORA, BRCA2, BTBD3, BZW1, C10orf105, C10orf71, C10orf95, C11orf87, C12orf76, C1QTNF4, C1orf115, C5orf15, C7orf33, C8orf76, C9orf72, CA1, CABLES1, CACNA2D1, CACNB2, CACNB4, CACNG1, CALCA, CALHM6, CALM1, CALN1, CAMK2D, CAMKMT, CAPZB, CARD18, CARMIL1, CARS2, CASP7, CASP8, CCDC102A, CCDC12, CCDC148, CCDC158, CCDC170, CCDC50, CCDC60, CCDC71L, CCDC88C, CCL16, CCL24, CCL3, CCND2, CCNG1, CCNJL, CCNY, CCR6, CCR7, CCSER1, CD163, CD180, CD1C, CD2, CD200, CD200R1L, CD226, CD34, CD36, CD47, CD58, CD80, CD83, CD86, CD8A, CDC42, CDC42BPA, CDH19, CDK14, CDK17, CDK6, CEBPG, CELF2, CELSR1, CENPS-CORT, CEP135, CEP152, CEP19, CEP192, CEP44, CEP68, CERKL, CERS3, CETP, CFAP54, CFAP95, CGNL1, CHD6, CHRM5, CHST15, CHST2, CKAP4, CLDN10, CLEC19A, CLEC6A, CLIC5, CLK1, CLMN, CMIP, CMPK1, CMTM7, CNIH1, CNOT10, COA1, COA5, COG3, COL13A1, COL8A1, COLGALT2, COPG1, COX20, COX4I1, COX6C, CPA6, CPM, CPQ, CRABP1, CREB3L1, CSF1R, CSNK1G3, CST7, CSTB, CTIF, CTLA4, CTSB, CTSC, CTSH, CTSZ, CTTN, CUBN, CUEDC1, CUL3, CUL5, CUX1, CWC27, CX3CR1, CXCL12, CXCL13, CXCR3, CXXC5, CYFIP2, CYP7B1, CYRIA, CYSLTR2, CYTH1, CYTIP, DAB1, DAOA, DAPK1, DAPP1, DAZL, DCAF4L1, DCHS2, DCLK2, DCSTAMP, DDO, DDX10, DDX60L, DENND3, DENND5A, DERL1, DGKD, DHRS12, DHRS7B, DHRS9, DHX34, DHX57, DIAPH1, DIO1, DIXDC1, DNAH7, DNAI2, DNAJC12, DNAJC5B, DNMT3A, DNPEP, DOCK10, DOCK2, DOCK4, DOCK7, DOCK8, DPPA3, DPYSL2, DRAM1, DRGX, DSN1, DST, DTNA, DTNBP1, DTWD1, DUSP1, DUSP6, DYNC1I1, DYNC1LI1, DYTN, E2F3, E2F7, EBF1, ECHDC1, EDEM1, EDEM3, EDIL3, EEPD1, EFCAB9, EFNA5, EFNB2, EGF, EGR2, EGR3, EGR4, EIF1B, EIF4ENIF1, ELMO1, EMC3, EMILIN3, EMX1, ENAH, ENPEP, ENPP2, ENPP5, ENTPD1, EPB41L3, EPC1, EPC2, EPDR1, EPS15, EPSTI1, EREG, ERG, ERGIC1, ERICH6B, ERP29, ERRFI1, ESD, ESR1, ESYT3, ETV5, ETV6, EXT1, EYA4, EZH2, FAABTP, FABP5, FABP7, FAM135B, FAM13A, FAM149A, FAM170B, FAM181B, FAM184A, FAM241A, FAM53B, FAM8A1, FAP, FAR2, FAT2, FBP1, FBXL4, FBXO36, FBXW11, FCN1, FCRL1, FECH, FEM1C, FGD4, FGGY, FGL2, FHIP2A, FHIT, FIGNL1, FILIP1L, FKBP15, FKTN, FLRT2, FLVCR2, FMN1, FNBP1L, FNDC1, FNDC3B, FNIP2, FOXE3, FOXK1, FOXN2, FOXO1, FOXO3, FOXP1, FOXP2, FRA10AC1, FRMD4B, FSTL5, FTHL17, FURIN, FUT4, FYCO1, FZD5, GAB2, GADD45A, GALK2, GALNT15, GALNT2, GAS1, GAS7, GATB, GBE1, GCNT2, GCNT4, GFI1, GFOD1, GGTLC2, GHRH, GINS1, GINS4, GIT2, GK5, GLG1, GLIPR2, GLS, GLYATL1, GM2A, GNA14, GNAQ, GNB4, GPAT3, GPATCH2L, GPER1, GPR132, GPR137B, GPR141, GPR146, GPR149, GPR155, GPR160, GPR55, GPR88, GPRC6A, GPRIN3, GRAMD1C, GRAMD2B, GSE1, GSTO1, GTF2A1, GUCY2F, GYPA, GYPC, H1-10, H3-3A, HACE1, HAO2, HAPLN1, HAS2, HAVCR1, HBP1, HCK, HCRTR1, HECTD4, HELB, HEPACAM2, HEXB, HGD, HGF, HINT1, HIPK3, HK2, HMBOX1, HMGCS1, HMX3, HNRNPA3, HPS3, HRH2, HS3ST1, HS6ST1, HSD17B4, HSD17B7, HSPB3, HTR7, HTRA4, HVCN1, ICAM2, ICOS, IDO2, IER5, IFNA2, IFNGR1, IGF1, IHH, IKZF1, IL10, IL10RA, IL12A, IL15, IL18BP, IL1RAP, IL1RN, IL40, IL6, IL6R, IL7R, ILDR1, IMPG2, INHBA, INPP4A, INPP4B, INSM1, INSYN2B, IPCEF1, IQSEC3, IRF1, IRF2, IRF4, ITGA2, ITGA6, ITPRID2, ITPRIP, ITSN2, IWS1, JDP2, KBTBD12, KBTBD8, KCNA10, KCNE4, KCNJ16, KCNJ2, KCNJ6, KCNK13, KCNK17, KCNK9, KCTD18, KHDC1L, KHDRBS2, KIAA0825, KIAA1217, KIF13A, KIF16B, KIF26B, KIF4B, KIF5C, KIF7, KLF9, KLHL18, KRAS, KRTAP5-9, LAMTOR3, LAP3, LEP, LGALS3, LGI1, LGMN, LHCGR, LHFPL2, LIAT1, LIPG, LIPN, LIX1, LMNB1, LOXL4, LPAR1, LPL, LRCH1, LRFN5, LRIG2, LRP12, LRP1B, LRP8, LRRC20, LRRC52, LRRCC1, LRRFIP1, LSM6, LSMEM1, LTO1, LY75, LY86, LYN, LYPLA1, LYPLAL1, LYRM7, LYSMD4, LYST, LYZ, LYZL2, MACROH2A1, MAD1L1, MAD2L1, MAF, MAK, MAMDC2, MAML3, MAP3K1, MAP3K13, MAP3K20, MAP3K4, MAP3K7, MAP3K8, MAPK8, MAPRE2, MARCKS, MARCKSL1, MARCO, MARVELD2, MAST4, MAT2B, MATCAP2, MB, MBL2, MBP, MCFD2, MCM4, MCM5, MED11, MED13L, MED4, MED7, MEF2C, MEIS3, MELK, MEP1B, MEPE, METTL21A, METTL22, METTL27, MEX3C, MFAP4, MFSD1, MGAT4A, MGLL, MICAL2, MIS18BP1, MITF, MME, MMP8, MMRN1, MOB1A, MOB3A, MOGAT1, MOXD1, MPZL1, MRAS, MRPL3, MRPL46, MSGN1, MSR1, MSX2, MTAP, MTCL2, MTDH, MTR, MUC15, MYH15, MYLK4, MYO15B, MYO1G, MYO5A, MYOZ2, MYRFL, NAA25, NABP1, NAP1L1, NAV2, NAV3, NBEAL1, NCAM2, NCF2, NCF4, NCK2, NCOR2, NDP, NDST3, NEB, NEDD9, NEGR1, NEK11, NENF, NFE2L2, NGF, NHLRC1, NIBAN1, NINJ1, NLRC4, NME8, NOG, NPAS3, NPRL2, NPVF, NR1H3, NR3C1, NR4A2, NRCAM, NRIP1, NRP1, NRP2, NRSN1, NSL1, NSMAF, NSUN2, NSUN7, NTPCR, NUAK2, NUBP1, NUBPL, NUS1, NYAP2, OAT, OCA2, OGFRL1, OLFM4, OPALIN, OPRM1, OR2B11, OR51B5, OR52W1, OR8G5, OR9A4, OSBPL11, OSBPL3, OSBPL8, OTOL1, OTUD4, OTUD7B, OXA1L, OXNAD1, OXR1, P2RX7, P2RY1, P3H2, PACRGL, PAG1, PALLD, PALM2AKAP2, PANX3, PAPOLG, PAPSS1, PARD3B, PARP6, PCDH8, PCNX1, PCOLCE2, PCSK5, PDCD1LG2, PDCD6IP, PDE1A, PDE4B, PDE4D, PDE8B, PDGFC, PDLIM5, PDPK1, PDSS1, PELI2, PELO, PFDN1, PFKFB4, PFKM, PGBD4, PGD, PGM1, PHC3, PHLPP1, PHTF1, PI4K2B, PID1, PIK3AP1, PIK3R1, PIK3R3, PILRA, PJA2, PKN2, PLAGL1, PLAT, PLAU, PLCB4, PLCL2, PLEKHM3, PLN, PLXDC2, PLXNA1, PLXNC1, PLXND1, PMFBP1, PNRC1, POPDC2, PPARG, PPARGC1B, PPEF2, PPM1B, PPM1L, PPP1R17, PPP1R1C, PPP1R21, PPP2CA, PPP3R2, PPTC7, PRDM1, PRF1, PRKAG2, PRKCB, PRKCE, PRKD2, PRMT3, PRPH, PRR15, PRR16, PRR5L, PSAP, PSD3, PSMG1, PSTPIP2, PTCD2, PTEN, PTGIR, PTGR3, PTGS2, PTPN21, PTPRC, PTPRD, PTPRJ, PTPRO, PVRIG, PXDC1, PYGB, QSOX1, QTMAN, R3HCC1L, RAB11A, RAB11FIP1, RAB2A, RAB32, RAB35, RAB39A, RAB44, RAB7A, RAI14, RALA, RAP1GDS1, RAP2B, RAPGEF6, RARRES1, RASA3, RASAL2, RASSF5, RBM47, RCN1, REG3G, RETREG1, RFFL, RFT1, RFTN1, RFX3, RGCC, RGL1, RGPD3, RGS6, RHBDL3, RHNO1, RHO, RHOU, RIMS1, RIN2, RIN3, RMC1, RNF135, RNF19B, RNF24, RNLS, ROBO4, ROR1, RP1, RPE, RPGRIP1, RPL37A, RPS6KA2, RPS6KA5, RRAS2, RREB1, RSRC1, RTN1, RTN4, RTTN, RUFY4, RUVBL1, SACS, SAMD9L, SAMSN1, SATB1, SAXO1, SAXO6, SCFD1, SCHIP1, SCIN, SCML4, SCN9A, SCRG1, SDC2, SDCBP, SDCCAG8, SDHB, SEC22B, SELENOK, SEMA3A, SEMA3D, SEMA4A, SEMA4D, SERINC5, SERPINA1, SERPINA10, SERPINB9, SESN3, SFT2D3, SFXN1, SH2B2, SH2D4A, SH3BP4, SH3GLB1, SH3RF2, SHC4, SHTN1, SIPA1L2, SIRPA, SLA, SLC15A2, SLC15A3, SLC15A4, SLC1A4, SLC22A16, SLC24A4, SLC25A31, SLC27A6, SLC29A3, SLC2A9, SLC31A2, SLC35E1, SLC35F2, SLC35F6, SLC36A1, SLC37A2, SLC38A11, SLC39A10, SLC39A14, SLC43A3, SLC45A4, SLC46A2, SLC48A1, SLC4A4, SLC6A11, SLC6A6, SLC7A10, SLC7A7, SLC7A8, SLCO6A1, SLX4IP, SMAD2, SMAD3, SMAD4, SMAD7, SMCO4, SMCR8, SMG6, SMIM14, SMIM23, SMIM3, SMLR1, SNRNP25, SNTB1, SNX10, SNX20, SNX30, SNX7, SOCS2, SOCS6, SORBS3, SORCS1, SORL1, SOX5, SP3, SPAG16, SPATA1, SPECC1, SPEF2, SPIDR, SPINK1, SPINK6, SPINK9, SPMIP3, SPP2, SPRY1, SRD5A3, SREK1, SRGN, SSBP3, SSH1, SSPN, SSR1, ST14, ST3GAL6, STAB2, STARD13, STARD5, STAT6, STEAP4, STIMATE, STK10, STK17B, STK24, STK38L, STMP1, STX18, SUCNR1, SUGCT, SULF2, SULT1E1, SUMF1, SUSD1, SUSD6, SYF2, SYK, SYNPO2, SYT1, SYT6, TAAR1, TAAR8, TADA1, TAGAP, TAGLN, TAMALIN, TARS1, TAS2R40, TBC1D1, TBC1D10A, TBC1D30, TBC1D9, TBL1X, TBXAS1, TCEA3, TCF4, TDP2, TDRD12, TEC, TENT4A, TENT5A, TENT5C, TET2, TET3, TEX44, TFAM, TFB1M, TFCP2L1, TFEC, TFRC, TGFBI, TGFBR1, THEMIS2, THY1, TIAM1, TIAM2, TIFAB, TIMD4, TJP2, TLE1, TLE3, TLR4, TM4SF4, TMEM130, TMEM154, TMEM163, TMEM229B, TMEM244, TMEM26, TMEM52B, TMEM60, TNFAIP8, TNFRSF10A, TNFRSF11A, TNFRSF21, TNFSF11, TNFSF13B, TNFSF8, TNIK, TNIP1, TNS3, TOP2B, TOR3A, TP73, TPD52, TRAF3, TRAF5, TRAK1, TREM1, TRIB1, TRIB2, TRIM33, TRIM42, TRIM69, TRPA1, TRPS1, TRPV4, TSHZ3, TSN, TSPAN33, TSPYL5, TTC7B, TTK, TTLL4, TUBA1C, TUBB2A, TXLNB, TXN, TXN2, TYW1B, UAP1, UBAC2, UBASH3B, UBE2D1, UBE2E1, UBE2R2, UBE2W, UBN2, UBR3, UBXN2B, UCK2, UCN3, UFM1, UGGT1, UIMC1, UPB1, URAD, USF3, USP1, USP13, USP25, USP3, USP6NL, UST, UVRAG, UXS1, VAC14, VAV3, VCAN, VEGFC, VRK2, WDR11, WDR17, WDR59, WIPF1, XCL2, XCR1, XIRP1, XRCC5, XRN2, XYLT1, YTHDF3, ZBTB38, ZCCHC24, ZCCHC4, ZFAND3, ZFHX4, ZFP36L2, ZFP62, ZFYVE16, ZMAT3, ZMIZ2, ZNF366, ZNF395, ZNF396, ZNF407, ZNF618, ZNF648, ZNF678, ZNF804A
Column: 41467_2020_19702_MOESM8_ESM.xlsx-Sheet2-Unnamed_10
Caption: from each cell type were compared with the remaining samples, and a total of 1**4**  Supplementary Data 4

Genes (641): ABCC12, ABCC3, ABHD16B, ABI2, ABR, ACOT7, ACTN4, ADAM7, ADCY3, ADCY7, ADGRE5, ADORA1, ADORA3, AK2, ALDH1A2, ALDH2, ALG1L2, ALS2CL, AMD1, AMPD3, ANXA2, AP1S3, AP5Z1, APOA1, APOL2, ARAP1, ARHGAP15, ARHGAP18, ARHGAP19, ARHGAP29, ARHGEF17, ARID1B, ARK2C, ARL4C, ARMC9, ARRB1, ARSA, ASAH2, ASCL4, ASGR2, ATG16L2, ATG4B, ATP5MJ, ATP6AP2, ATP8B4, AXL, B3GNT7, BACH2, BCAT1, BCL2, BDKRB2, BHLHE41, BIRC2, BIRC3, BMF, BMPER, BRCA2, C10orf105, C11orf91, C20orf203, C5orf47, C7orf57, CACNG4, CALHM2, CARMIL1, CASP10, CATSPERB, CAVIN2, CBS, CCDC70, CCDC71L, CCDC88B, CCL22, CCN6, CCND2, CCND3, CD164, CD300C, CD300LB, CD38, CD58, CD72, CD79A, CD83, CD84, CD86, CDC37, CDC42EP3, CDH23, CDHR3, CDK14, CDK15, CDYL, CEACAM3, CEP126, CFAP126, CFAP184, CFAP20DC, CHID1, CHRNA1, CIITA, CLDN12, CLEC3B, CLEC5A, CLNK, CLSTN3, CMIP, CNGA4, COPRS, CORO1C, COX8C, CPA1, CPM, CPQ, CRAMP1, CRB2, CREB3L2, CRTAP, CRYGS, CSNK2A3, CTAGE9, CTSE, CTTN, CUEDC2, CXCL14, CXCR1, CXCR5, CYLD, CYP11A1, CYP19A1, CYREN, CYSLTR2, CYTH1, CYTH4, DAB2IP, DACH1, DAP, DAPK2, DBT, DCPS, DDAH2, DEGS2, DENND5B, DENR, DESI2, DGKG, DGKI, DGKZ, DHRS9, DLGAP4, DNAH11, DNAI3, DNAJB6, DNMT3A, DOCK10, DOK1, DOK2, DOK7, DPF3, DRD2, DRD5, DTNBP1, DTX4, DTYMK, DUSP2, DUSP26, DUSP29, DUSP3, DYNC1H1, DYNC2H1, EDN2, EHMT1, EI24, ELF5, ELL, EMX1, ENPP2, EOMES, EPCAM, EPHB3, EPHB4, EQTN, ERN2, ESPNL, ESRRG, ESYT2, EVA1C, EXOC3, EYA3, F3, FAABTP, FAM124A, FAM178B, FAM90A1, FANCE, FBRSL1, FCGR2A, FCHSD2, FDFT1, FGF18, FGGY, FHIT, FLT1, FLT3, FNDC4, FOXN1, FOXN2, FOXN3, FPR1, FRMD4B, GABPA, GALNT11, GALNT17, GASK1A, GASK1B, GCNT2, GFPT1, GHRH, GJA10, GMPR, GNA12, GNA15, GNAQ, GNG7, GNLY, GPR137B, GPR141, GPR153, GPRIN2, GPSM3, GRAMD1A, GRAMD4, GRIP2, GSDME, GSN, GSTP1, GTF2I, GTF3C1, GUCA2B, HACD2, HCAR2, HCST, HDDC2, HEXB, HGSNAT, HIVEP2, HLA-DOB, HLA-DQA2, HNMT, HOMER2, HPGDS, HPX, HSF2, HSP90AA1, HSPA1B, HTRA4, IFI30, IFT54, IL10RA, IL18R1, IL1A, IL1B, IL1R1, IL31RA, IL38, IL40, IL6R, INPP5B, INSL6, IP6K2, IPO5, IQSEC2, IRF4, IRF8, ITGA11, ITGAV, ITGAX, ITGB5, JDP2, KAZN, KCNAB2, KCNJ15, KCNJ6, KCNN1, KCNQ3, KCTD5, KDM2A, KDM4C, KIAA0513, KIAA0825, KIAA1549L, KIF26B, KIF5C, KLF13, KLF4, KLF7, KPNA4, LDHAL6B, LDLRAD4, LIMS1, LIMS2, LINGO1, LMBR1L, LMX1A, LOC102724594, LONRF3, LPAR3, LPIN1, LPP, LRRC23, LRRC36, LRRC43, LRRC74B, LRRC8B, LRRC8D, LRRFIP1, LST1, LTBP2, LTBR, LY75-CD302, MACF1, MAFF, MAGEF1, MAP2K6, MAP3K20, MAP4K4, MAP6, MAP9, MB21D2, MBOAT1, MBP, MED13L, METTL16, MFSD2A, MGAT5, MIIP, MMP12, MMP9, MOGAT1, MOXD1, MPEG1, MPV17, MRPS10, MRTO4, MS4A6A, MT3, MTHFD1, MTMR12, MTMR3, MTR, MTSS1, MUC2, MYBPC2, MYCL, MYLK2, MYO18A, MYO1E, MYO1F, N4BP1, NAPSA, NCK2, NECTIN1, NENF, NFAM1, NFATC1, NFX1, NHSL1, NKPD1, NLRP3, NPAS2, NPY4R, NR1H4, NRF1, NRIP1, NRP2, NTMT1, NUB1, NUBP1, NUDT1, NUDT5, NXN, OAZ2, OR9A4, ORAI1, ORAI2, OSBPL6, OTULIN, OTULINL, OXSR1, P2RY12, P3H2, PABPC4L, PACSIN2, PARD3B, PARM1, PARP2, PCDH8, PDE4DIP, PDE6C, PDE7B, PDGFB, PDHB, PDK1, PFKFB3, PFKP, PHC2, PHF19, PIAS1, PICALM, PIK3C2A, PIK3CG, PIK3R5, PILRA, PKIB, PLAAT1, PLB1, PLD4, PLEKHF2, PLEKHG3, PLEKHM3, PLXNC1, PMFBP1, PNKD, PNRC1, POLR2M, PON3, POPDC3, POU2F1, PPCDC, PPIF, PPM1H, PPM1M, PPP1R15A, PPP2R2A, PRDM1, PRDM10, PREX1, PRKAG2, PRKAR2B, PRPF8, PRPS1L1, PRSS35, PRSS8, PSD3, PSMB9, PSMC4, PTCH2, PTEN, PTGS1, PTK2B, PTPN12, PTPRE, PTPRJ, PTTG1, PXDC1, PXDNL, PXN, RAB12, RAB14, RACGAP1, RAD52, RALGAPA2, RAP1GAP, RASAL1, RASAL2, RASGRF1, RASGRP4, RASSF5, RCE1, REL, RELB, RENBP, RFX1, RGS2, RGS9, RHBG, RHEX, RIPK1, RIPOR2, RNASE13, RNASE6, RNF144B, RNF182, RNF24, RNF25, RPS26, RREB1, RSPH1, RTN1, RTN4RL1, RUNX1, RXFP1, SAMHD1, SCARB1, SDC1, SDC4, SECISBP2, SEL1L3, SERBP1, SERPINA2, SERPINB9, SERPINF1, SESN2, SESN3, SIGLEC14, SIGLEC9, SIPA1L1, SIPA1L3, SIRAL2, SIRPA, SLA, SLC17A9, SLC1A3, SLC25A25, SLC27A2, SLC28A3, SLC30A8, SLC32A1, SLC35F6, SLC36A1, SLC37A2, SLC38A1, SLC38A11, SLC39A11, SLC44A1, SLC66A1, SLC6A12, SLC6A13, SLC7A6OS, SLC8A1, SLC8B1, SLC9A1, SMAD7, SMCO4, SMIM20, SMYD2, SNAI1, SNN, SNX10, SNX18, SOCS1, SPINK8, SPINT1, SPMIP3, SPN, SPRED2, SPSB4, SPTSSA, SPTSSB, SPTY2D1, SRC, ST3GAL2, ST3GAL4, ST3GAL6, STAT5A, STH, STK32C, STX11, SUFU, SUMO3, SYT15, TACR2, TACSTD2, TAMALIN, TANC2, TARS1, TBATA, TBC1D14, TBL1XR1, TCAIM, TCHH, TDRD7, TEX46, TFCP2L1, TFEB, TGFBI, TIPIN, TLE3, TMEM106B, TMEM131L, TMEM132E, TMEM144, TMEM175, TMEM192, TMEM229B, TMEM240, TMEM266, TMEM44, TNF, TNFRSF1B, TNFSF14, TNFSF4, TNIP1, TNIP3, TP53BP2, TP53I11, TRAF1, TRAF4, TRAPPC2L, TRPS1, TRPV2, TSHZ3, TSPAN13, TTC36, TTN, TTYH2, TVP23A, TXNL1, UBE2G2, ULK4, UST, UVRAG, VARS1, VAV1, VCAM1, VDR, VEGFA, VOPP1, VPS13D, VRK1, VXN, WARS1, WDR20, WDR45B, WEE1, WFIKKN2, WHAMM, XPO1, XRN1, ZBTB10, ZC3H12C, ZC3H12D, ZC3H18, ZC3H4, ZEB1, ZFHX2, ZFHX4, ZNF267, ZNF511, ZNF532, ZNG1B
Column: 41467_2020_19702_MOESM8_ESM.xlsx-Sheet2-Unnamed_16
Caption: from each cell type were compared with the remaining samples, and a total of 1**4**  Supplementary Data 4

Genes (251): A4GALT, AAK1, ABCC6, ABCG1, ABHD4, ABL1, ABR, ACTN1, ACVRL1, ADAM2, ADGRL4, AJAP1, ALCAM, AMZ1, ANKRD55, ANTXRL, ARAP3, ARHGAP12, ARMS2, ASAP1, ASRGL1, ATF4, ATP13A2, BAIAP2L1, BCL2L14, BCL6B, BRF1, C12orf75, C1QTNF1, C2CD4B, CABP4, CACTIN, CAMK2B, CAMK2N1, CAPZB, CARHSP1, CBX7, CCDC125, CCL23, CCR7, CD2AP, CDC42BPA, CELSR1, CEMIP, CFAP161, CFAP54, CH25H, CHAF1B, CHGA, CHST12, CLDN5, COL16A1, COLEC11, CPXM2, CRTAM, CSF2RB, CSF3, CT47B1, CTBP2, CYTH1, DCUN1D2, DDB2, DLC1, DOCK6, DOCK9, DPH6, DUSP11, DUSP23, EEF1G, EGLN3, ELF2, EMID1, EPHA4, EPHB4, ERC1, ETV6, EXOC3L2, F2RL3, FAM107B, FAM135A, FAM234A, FANCA, FAR2, FGD5, FLNB, FLT4, FOXK1, FOXK2, FRAT2, FYN, GADD45B, GATA2, GCNT1, GGT5, GIT1, GNA14, GNB1, GPR68, GRAMD4, GTPBP3, GZMB, H1-10, H6PD, HIC1, HLA-E, HOXA2, HS3ST2, HSCB, HYAL1, IFIT3, IL10RB, IL12RB1, INTU, ITGA6, ITGA8, JAG1, JUP, KAZN, KDR, KIF13A, KIF26B, KLF9, LMAN1, LPP, LRRC32, LRRTM2, MAGOHB, MALL, MAP1LC3A, MAP1LC3B, MAPK3, MCAM, MECOM, MEOX1, MFN2, MPG, MPZL3, MROH1, MRPL15, MTMR10, MUC2, MXRA7, NAV1, NCCRP1, NEDD9, NFIB, NINJ1, NIPAL2, NLK, NOM1, NPAS1, NR5A2, NRP1, NRP2, NSUN6, NTS, NUCB1, NUDT7, OLFM1, OPA3, P4HA1, PCGF2, PDE2A, PDE9A, PDIA5, PGM2, PHACTR1, PHLDB1, PIP5K1C, PKIG, PLCB4, PLEKHG1, PPIF, PPP2R2A, PPP6R3, PRCP, PRP4K, PRRC2B, PRXL2B, PTGIS, RAB37, RAD52, RAI14, RASGEF1A, RBP5, RBP7, RFTN1, RGS12, RILPL2, RIMS2, RMP64, RNF122, RPH3AL, RPS3, RXFP4, SASH1, SEC14L1, SEMA3F, SH2B3, SH3BP5, SHANK3, SIM2, SIRAL2, SIRPA, SLC14A1, SLC16A11, SLC16A7, SLC26A1, SLC2A6, SLC39A8, SLC4A1, SMYD2, SNAP29, SNCG, SNRK, SOX13, SOX7, SPHK1, SRP9, SSTR4, ST6GALNAC3, STAB1, SVIL, TAL1, TBC1D1, TBC1D16, TBXAS1, TGM6, TJP1, TJP2, TLE3, TMEM233, TMEM252, TRABD2B, TRPM6, TTC7B, TTN, TXN2, UBAC1, UBN1, UNC13A, VGLL4, WDR7, WNT7A, XIAP, XRCC3, ZNF423, ZNF521, ZNF704, ZNF789, ZSCAN10
Column: 41467_2020_19702_MOESM8_ESM.xlsx-Sheet2-Unnamed_22
Caption: from each cell type were compared with the remaining samples, and a total of 1**4**  Supplementary Data 4

Genes (614): AADAT, ABCC9, ABHD2, ABI3BP, ACTA2, ACVR1, ADAM33, ADAMTS2, ADAMTS20, ADAMTS3, ADAMTSL1, ADCK1, ADCY8, ADGRB3, ADGRL4, AGTR1, AHR, AIG1, ALDH8A1, ALPK1, AMD1, AMOTL1, AMOTL2, AMPH, ANGPTL1, ANK2, ANKRD55, ANKRD6, ANKS1B, ANXA3, ANXA5, AOC1, AP1G1, APBB2, AQP1, AR, ARHGAP12, ARHGAP35, ARHGAP42, ARL4C, ARL8B, ARSI, ART4, ASAP2, ASPN, ATG4C, ATOH8, ATP6V1H, ATXN7L1, BAALC, BACH2, BANF2, BCL11B, BCL2, BICC1, BIN1, BMP6, BMPER, BNC1, BOC, BPGM, BRINP1, BRINP2, C1orf198, C8orf34, C8orf48, CACNA2D1, CALN1, CALU, CAND1, CAP2, CAPS, CAPZA3, CAT, CAV2, CBLB, CBLN2, CC2D2A, CCDC112, CCDC80, CCDC89, CCDC91, CCL26, CCN2, CCN4, CCN5, CCNH, CCNL1, CD160, CD180, CD200R1L, CD34, CD36, CD47, CD9, CDC42EP3, CDC50B, CDH11, CDH12, CDH5, CDH8, CDHR3, CDIN1, CDRT4, CELF2, CHAC2, CHRNA10, CHSY3, CKAP4, CLCA1, CLINT1, CNGA3, CNTNAP4, COL12A1, COL1A2, COL4A1, COL6A3, COL8A1, COLQ, COPS8, CPB1, CPE, CR2, CREB1, CREB5, CSGALNACT1, CTHRC1, CTNNB1, CWC15, CWC27, CXCL1, CXCL12, CXCL5, CYB561, CYP26B1, CYP2J2, CYTL1, DAB2, DAB2IP, DACT1, DCBLD2, DCK, DCLK1, DCLK2, DCP2, DDR2, DDX53, DENND2B, DGKB, DHRS3, DHRS4L2, DIP2C, DKK2, DLC1, DLG1, DMRTA1, DNAH7, DNAJC5B, DNAJC6, DOCK10, DOCK7, DOK6, DPH6, DPP4, DPYS, DRAM1, DRD1, DSPP, DST, DTNA, DYSF, EBF3, EEPD1, EFHC1, EFR3A, ELAC2, ELMO1, EMILIN2, EN1, ENPEP, ENPP1, EPHA3, EPHA4, EPHB3, ESR1, ETNPPL, ETS1, ETV1, EXT1, EYA4, F10, F2, FABP5, FABP6, FABP7, FADD, FAM13C, FAM174B, FAM178B, FAM184A, FAM241A, FAM3C, FAM9A, FAP, FAT1, FAT4, FBLN7, FBXL7, FBXO7, FEM1C, FER1L6, FERMT2, FGD4, FGGY, FHOD3, FIBIN, FIGN, FLACC1, FMN2, FNDC9, FOXP1, FRMD4A, FST, FSTL1, FXYD1, GAB2, GALNT12, GALNT13, GALNT15, GALNT16, GALNT5, GAS7, GASK1A, GASK1B, GATB, GBA3, GCOM1, GDF10, GFPT2, GFRA1, GGACT, GJA10, GJC1, GLI2, GLIS1, GLRA3, GMPR, GNA14, GNE, GPR135, GPR45, GPRC5B, GPRC5D, GRB10, GREM2, GRID2, GRIK4, GRK5, GRM1, GSG1L, GTF2A1, GYG1, HADH, HAO2, HDDC2, HIPK2, HMHB1, HS3ST3A1, HS6ST1, HSD11B1, HSF2, HSPA12B, HTRA1, HTRA3, ICE1, IFT70A, IFT81, IGFBP7, IL17D, IL31RA, IL4R, IMMP2L, INSIG1, INTU, IPO8, IRX1, ITGA4, ITGBL1, ITIH5, IWS1, IYD, JMJD1C, KANK1, KAZN, KCND2, KCNE4, KCNJ15, KCNJ8, KCNS3, KIAA1958, KIRREL1, KIT, KLF13, KLF4, KLF5, KLF9, KLHL29, LAMA4, LAMB1, LAPTM4A, LDB2, LGALSL, LHFPL2, LIF, LIMCH1, LIMK1, LMNTD1, LMO4, LNPK, LOC728392, LRCH1, LRFN5, LRMDA, LRRC15, LRRC17, LRRC8C, LRRFIP2, LRRN1, LSAMP, LSM3, LVRN, MAB21L3, MAGED1, MAMDC2, MAP1A, MAP3K4, MAP3K7CL, MAPRE2, MAST2, MBP, MCHR2, MCTP2, MDFIC, MDGA2, MDH1, ME3, MED9, MEF2C, MELK, MGAT5, MGMT, MIGA1, MITF, MME, MPEG1, MPRIP, MRGPRF, MROH9, MRPS24, MRS2, MTERF1, MTSS2, MUC19, MYO10, MYO1B, NAALADL2, NAV2, NCALD, NCAM1, NCOR2, NDP, NEIL3, NFIL3, NGF, NID1, NID2, NMI, NNMT, NOVA1, NPAS2, NR0B1, NRBF2, NREP, NRN1, OLFML2B, OLFML3, OR4B1, OSBPL5, OSR1, OTULINL, PAG1, PALLD, PALM2AKAP2, PALMD, PAM, PBX1, PCDH18, PCOLCE, PDE10A, PDE3A, PDE8B, PDGFRB, PDZD8, PEG10, PELI2, PEX5L, PGR, PHLDB2, PI15, PIM1, PITX2, PKD2, PKIA, PKNOX2, PLAC1, PLAT, PLCB4, PLG, PLPP1, PLXNA2, PLXNC1, POLM, POMT2, POP1, POU3F3, PPARGC1A, PPFIBP2, PPM1L, PPP2R5E, PPTC7, PRDM1, PRDM6, PRELID2, PREP, PRG4, PRICKLE2, PRIM2, PROS1, PRPF40A, PRRG3, PRSS55, PRTFDC1, PTEN, PTGFR, PTK7, PTPRG, PTPRO, PTRHD1, PXYLP1, PYGL, RAB18, RAB33A, RANBP3L, RAPGEF6, RARB, RASA2, RASL11B, RDH14, REEP5, REV1, RFK, RFLNA, RFPL4B, RHEB, RHO, RHOB, RIT2, RND3, RNF182, ROBO1, ROBO2, ROCK2, RPAP3, RPL22L1, RPL26L1, RPUSD4, RRAS2, RUFY3, RUNX1T1, RYBP, SALL1, SAMD13, SASH1, SCARA3, SCG2, SCRG1, SEMA3C, SEMA3D, SEMA6A, SESTD1, SETBP1, SGCD, SGIP1, SGPP2, SH3D19, SH3GLB1, SH3RF1, SH3RF2, SH3TC2, SIM1, SLC1A3, SLC26A7, SLC28A3, SLC2A13, SLC2A14, SLC30A4, SLC35A3, SLC35D1, SLC35G2, SLC38A11, SLC38A4, SLC4A4, SLC7A14, SLIT2, SLIT3, SLITRK2, SLX4IP, SMARCA2, SMIM14, SMIM20, SMIM21, SNX19, SNX9, SOD3, SOWAHB, SP3, SPARC, SPATA9, SPECC1, SPMIP3, SPON1, SPRED1, SPRY2, SRPX, SSTR1, SSX2IP, ST6GAL1, STK24, STMN2, STON2, STPG4, STXBP6, SYNDIG1, SYT14, SYTL2, TANK, TBK1, TBX15, TBX18, TCF4, TDO2, TENT5C, TGFBI, TGFBR2, TGFBR3, THBS1, TIMP3, TJP2, TLR10, TMEM100, TMEM144, TMEM217, TMEM242, TMEM254, TMEM270, TMEM9, TMEM98, TMX3, TNFAIP6, TNFSF15, TNIK, TOX, TPRG1, TRAF6, TRAK1, TRAPPC9, TRIB2, TRIM2, TSHZ3, TSPAN19, TSPAN2, TSPYL4, TTC7B, TTC8, TTLL11, TWIST1, TXNL1, UGT3A2, URB2, URI1, USP13, VAV3, VCAN, VGLL3, VGLL4, VIT, WWOX, WWTR1, XPNPEP2, XYLT1, ZBBX, ZBED11, ZBTB20, ZFHX3, ZFPM2, ZNF18, ZNF365, ZNF396, ZNF496, ZNF518B, ZNF532, ZNF704, ZNF827, ZNF860
Column: 41467_2020_19702_MOESM8_ESM.xlsx-Sheet2-Unnamed_28
Caption: from each cell type were compared with the remaining samples, and a total of 1**4**  Supplementary Data 4

Paper: PMC7672105 (part 3 of 4)
